Gene lists read by software from the paper's tables and supplementary files (Rummagene). Names were converted to human gene symbols, whatever the organism studied; row order is not kept.

Genes (733): ABCB11, ABI1, ABL1, ABRAXAS1, ACKR3, ACSL3, ACVR1, ACVR1B, ACVR2A, AEN, AFF3, AFF4, AKT1, AKT2, AKT3, ALK, ALKBH2, ALKBH3, AMER1, ANK1, APC, APEX1, APEX2, APLF, APOBEC3B, APTX, AR, ARAF, AREG, ARHGAP5, ARID1A, ARID1B, ARID2, ARNT, ASXL1, ATM, ATP1A1, ATP2B3, ATR, ATRIP, ATRX, AURKA, AXIN1, AXIN2, AXL, B2M, BAP1, BARD1, BAZ1A, BCL10, BCL11A, BCL11B, BCL2, BCL2L1, BCL6, BCOR, BCORL1, BIRC3, BIRC5, BLM, BMP5, BMPR1A, BRAF, BRCA1, BRCA2, BRD4, BRIP1, BTG1, BTK, BUB1B, CACNA1D, CALR, CAMTA1, CANT1, CARD11, CARS1, CASP8, CBFA2T3, CBFB, CBL, CBLB, CCDC6, CCNB1IP1, CCND1, CCND2, CCND3, CCNE1, CCNH, CCNO, CD274, CD79A, CD79B, CDC73, CDH1, CDH10, CDH11, CDK12, CDK2, CDK4, CDK6, CDK7, CDK8, CDKN1A, CDKN1B, CDKN1C, CDKN2A, CDKN2B, CDKN2C, CDX2, CEBPA, CENPS, CENPX, CETN2, CHAF1A, CHD1, CHD2, CHD4, CHEK1, CHEK2, CHIC2, CIC, CIITA, CLIP1, CLK2, CLTCL1, CNBP, CNOT3, COL7A1, CRBN, CREB3L1, CREB3L2, CREBBP, CRKL, CRLF2, CRNKL1, CRTC1, CRTC3, CSF1R, CSF3R, CTCF, CTNNB1, CTNND2, CTR9, CUL1, CUL3, CUL4A, CUL5, CUX1, CXCR4, CYLD, CYP17A1, CYSLTR2, DAXX, DCLRE1A, DCLRE1B, DCLRE1C, DDB1, DDB2, DDIT3, DDR2, DDX10, DDX3X, DDX5, DDX6, DICER1, DIS3, DIS3L2, DKC1, DMC1, DNM2, DNMT1, DNMT3A, DNTT, DOCK8, DPYD, DROSHA, DUT, EBF1, EED, EGFR, EIF3E, EIF4A2, ELANE, ELF3, ELF4, ELK4, ELL, ELOA, EME1, EME2, EMSY, ENDOV, EP300, EPAS1, EPCAM, EPHA2, EPHA3, EPHA7, EPHB1, EPS15, ERBB2, ERBB3, ERBB4, ERC1, ERCC1, ERCC2, ERCC3, ERCC4, ERCC5, ERCC6, ERCC8, EREG, ERF, ERRFI1, ESR1, ETNK1, ETV6, EWSR1, EXO1, EXT1, EXT2, EZH2, EZR, FAAP100, FAAP20, FAAP24, FAH, FAM135B, FAM47C, FAN1, FANCA, FANCB, FANCC, FANCD2, FANCE, FANCF, FANCG, FANCI, FANCL, FANCM, FAS, FAT1, FAT4, FBXW7, FEN1, FES, FGF19, FGF3, FGF4, FGFR1, FGFR2, FGFR3, FGFR4, FH, FHIT, FLCN, FLT1, FLT3, FLT4, FOXA1, FOXL2, FOXP1, FRK, FRS2, FUBP1, FUS, G6PD, GALNT12, GAS7, GATA1, GATA2, GATA3, GBA1, GEN1, GFI1, GJB2, GLI1, GLI2, GLI3, GNA11, GNA13, GNAQ, GNAS, GPC3, GRB2, GREM1, GRIN2A, GSK3B, GSTT1, GTF2H1, GTF2H3, GTF2H4, GTF2H5, H2AX, H3-3A, H3C2, HDAC1, HDAC2, HELQ, HES1, HEY1, HFE, HFM1, HGF, HIF1A, HIP1, HLTF, HMBS, HMGA2, HMGB1, HNF1A, HNRNPA2B1, HOOK3, HOXA11, HOXB13, HRAS, HUS1, HUS1B, IDH1, IDH2, IGF1R, IGF2, IKBKE, IKZF1, IL6ST, IL7R, INPP4B, IRS2, ITGAV, ITK, JAK1, JAK2, JAK3, JMJD1C, JUN, KCNJ5, KDM5A, KDM5C, KDM6A, KDR, KEAP1, KIT, KLF4, KMT2A, KMT2C, KMT2D, KNL1, KRAS, LASP1, LATS1, LATS2, LCK, LEF1, LIFR, LIG1, LIG3, LIG4, LMNA, LMO1, LRP1B, LZTR1, MAD2L2, MAP2K1, MAP2K2, MAP2K4, MAP3K1, MAPK1, MAX, MBD4, MCL1, MDC1, MDM2, MDM4, MECOM, MED12, MEF2B, MEN1, MET, MGA, MGMT, MITF, MLH1, MLH3, MLLT3, MLST8, MMS19, MNAT1, MPG, MPL, MPLKIP, MRE11, MSH2, MSH3, MSH4, MSH5, MSH6, MTAP, MTOR, MUS81, MUTYH, MYB, MYC, MYCL, MYCN, MYD88, MYOD1, NAB2, NABP2, NBN, NCOA3, NCOR1, NCOR2, NDRG1, NEIL1, NEIL2, NEIL3, NF1, NF2, NFE2L2, NFIB, NFKBIA, NHEJ1, NHP2, NKX2-1, NME1, NONO, NOP10, NOTCH1, NOTCH2, NOTCH3, NOTCH4, NPM1, NRAS, NRG1, NRG3, NSD2, NSD3, NT5C2, NTHL1, NTRK1, NTRK2, NTRK3, NUDT1, NUP93, OGG1, PAK1, PALB2, PARP1, PARP2, PARP3, PARP4, PAX3, PAX5, PAX7, PAX8, PBRM1, PCDH9, PCNA, PDCD1LG2, PDGFB, PDGFRA, PDGFRB, PDPK1, PEDS1, PER1, PER2, PER3, PHF6, PHOX2B, PICALM, PIK3CA, PIK3CB, PIK3CD, PIK3R1, PIK3R2, PIK3R3, PIM1, PLCG2, PLXNA1, PLXNB1, PML, PMS1, PMS2, PNKP, POLB, POLD1, POLD3, POLD4, POLE, POLE2, POLE3, POLE4, POLG, POLH, POLI, POLK, POLL, POLM, POLN, POLQ, POT1, POU2AF1, POU5F1, PPARG, PPM1D, PPP2R1A, PPP2R2A, PPP4R1, PPP4R2, PPP4R3A, PPP4R3B, PPP4R4, PPP6C, PRCC, PRDM1, PRDM16, PRDM9, PREX2, PRF1, PRKACA, PRKAR1A, PRKCH, PRKDC, PRPF19, PRSS1, PSIP1, PTCH1, PTEN, PTK2, PTK6, PTPN11, PTPN13, PTPRD, PTPRT, QKI, RAC1, RAD1, RAD18, RAD21, RAD23A, RAD23B, RAD50, RAD51, RAD51B, RAD51C, RAD51D, RAD52, RAD54B, RAD54L, RAD54L2, RAD9A, RAD9B, RAF1, RANBP2, RAP1GDS1, RARA, RASA1, RB1, RBBP8, RBM10, RBX1, RDM1, RECQL, RECQL4, RECQL5, RET, REV1, REV3L, RFC1, RFC2, RFC3, RFC4, RFC5, RFWD3, RGS7, RHBDF2, RHEB, RHOA, RHOH, RICTOR, RIF1, RIT1, RMI1, RMI2, RNF168, RNF213, RNF4, RNF43, RNF8, ROS1, RPA1, RPA2, RPA3, RPA4, RPS6KA3, RPS6KB1, RPTOR, RRM2B, RUNX1, RUNX1T1, RXRA, SBDS, SDC4, SDHA, SDHAF2, SDHB, SDHC, SDHD, SEM1, SERPINA1, SERPINB3, SETBP1, SETD2, SETMAR, SF3B1, SFPQ, SGK1, SH2B3, SH2D1A, SHOC2, SHPRH, SLC25A13, SLC29A1, SLC34A2, SLC45A3, SLIT2, SLX1A, SLX4, SMAD2, SMAD3, SMAD4, SMARCA1, SMARCA2, SMARCA4, SMARCB1, SMO, SMUG1, SOCS1, SOS1, SOX2, SOX9, SPEN, SPO11, SPOP, SPRED1, SPRTN, SPTA1, SRC, SRGAP3, SRSF2, SRY, STAG2, STAT3, STK11, SUFU, SUZ12, SYK, TBL1XR1, TBX3, TCF3, TCF7L2, TCL1A, TDG, TDP1, TDP2, TEAD2, TELO2, TERT, TET1, TET2, TFE3, TGFBR1, TGFBR2, THBS2, TIMELESS, TMEM127, TMPRSS2, TNFAIP3, TOP2A, TOP3A, TOP3B, TOPBP1, TP53, TP53BP1, TP63, TPMT, TRAF7, TREX1, TREX2, TRIM37, TSC1, TSC2, TSHR, TSPAN31, TYK2, U2AF1, UBE2A, UBE2B, UBE2N, UBE2T, UBE2V2, UGT1A1, UNG, UROD, USP1, USP6, USP8, UVSSA, VEGFA, VHL, WAS, WDR48, WIF1, WRN, WT1, XAB2, XPA, XPC, XPO1, XRCC1, XRCC2, XRCC3, XRCC4, XRCC5, XRCC6, YAP1, ZBTB16, ZFHX3, ZNF217, ZNF479, ZNF703, ZNF750, ZNRF3
Column: Table1.xlsx-Sheet1-733_panel_gene_list

Genes (57): AKT1, ALK, AR, ARAF, BCL2L11, BRAF, BRCA1, BRCA2, CDK4, CDKN2A, CYP2D6, EGFR, ERBB2, ERBB3, ESR1, FGFR1, FGFR2, FGFR3, GNA11, GNAQ, GNAS, HRAS, IDH1, IDH2, JAK2, JAK3, KIT, KRAS, MAP2K1, MAP2K2, MDM2, MET, MLH1, MSH2, MSH6, MTOR, NRAS, NRG1, NTRK1, NTRK2, NTRK3, PALB2, PDGFRA, PDGFRB, PIK3CA, PMS2, POLD1, POLE, PTEN, RAF1, RB1, RET, ROS1, SMO, STK11, TERT, TP53
Column: Table1.xlsx-Sheet1-61_panel_gene_list

Paper: PMC12271089
